Gene lists read by software from the paper's tables and supplementary files (Rummagene). Names were converted to human gene symbols, whatever the organism studied; row order is not kept.

Genes (14): C1QTNF12, C1QTNF1, C1QL4, C1QTNF7, ERFE, C1QL1, C1QL3, C1QL2, C1QTNF9, C1QTNF4, C1QTNF8, C1QTNF3, C1QTNF6, C1QTNF2
Column: biomedicines-11-00559.nxml--CTRP
Caption: to oligomers by forming disulfide bridges between the cysteines within the variable N-terminal domains (**Table 3**)  CTRPs: homo- and heteromerizationAdiponectinCTRP1CTRP2CTRP3CTRP4CTRP5CTRP6CTRP7CTRP8CTRP9CTRP10CTRP11CTRP12CTRP13CTRP14CTRP15

Paper: PMC9952994
